Paper: PMC9081265
Source: Rummagene, which extracts columns of genes from supplementary tables. Genes are given as human symbols even where the study used another organism, and not in the table's order.

Column: v1.xml-Table_2-Gene
Genes (10): AGPAT1, AHRR, ATXN10, CEP41, FADS2, FOXP4, HECTD4, KLHDC10, SMAD3, VARS1
